Paper: PMC4633722
Source: Rummagene, which extracts columns of genes from supplementary tables. Genes are given as human symbols even where the study used another organism, and not in the table's order.

Column: srep16278.nxml--Related_gene
Caption: susceptibility GWAS with the risk of progression from CHB to LC are shown in **Table 3**  Results of association between SNPs previously reported by HBV-related HCC GWAS and the risk of progression from CHB to LCCasesKIF1BSTAT4GLB1C2HLA-DRB1HLA-DQA1/DRB1HLA-DQBACH2–C14orf143GRIK1
Genes (11): BACH2, C2, DEPDC5, EFCAB11, GLB1, GRIK1, HLA-DQA2, HLA-DRB1, KIF1B, MICA, STAT4

Column: srep16278.nxml--Gene
Genes (8): BACH2, C2, EFCAB11, GLB1, GRIK1, HLA-DRB1, KIF1B, STAT4
